Gene lists read by software from the paper's tables and supplementary files (Rummagene). Names were converted to human gene symbols, whatever the organism studied; row order is not kept.

Genes (7): GAPDH, MMP9, CXCL1, CCR2, ITGAX, PTPRC, ITGB2
Column: scdxxbyxb-56-4-920.nxml-表_1-Gene

Paper: PMC12530988
